Gene lists read by software from the paper's tables and supplementary files (Rummagene). Names were converted to human gene symbols, whatever the organism studied; row order is not kept.

Genes (6): SLC39A10 SLC10A2 ELK3 DNAJC19 ATP11A SORCS1
Column: Table_2.xlsx-Table_S1_Annotaion_of_cadidate-Unnamed_0
Caption: QTL in chicken. The results of full GO and KEGG annotations are listed in **Table S2**  Functional annotation of candidate genes  Click here for additional data file

Paper: PMC6676418
